Gene lists read by software from the paper's tables and supplementary files (Rummagene). Names were converted to human gene symbols, whatever the organism studied; row order is not kept.

Genes (505): A1CF, ABCF1, ACIN1, ACSL5, ADAR, ADIPOR1, ADPRS, AGO1, AGO2, AKAP1, ATL2, ATXN10, ATXN2, ATXN2L, BCL2L12, BOP1, BRIX1, BYSL, BZW2, C1QBP, CAB39, CALD1, CAPRIN1, CASK, CCDC12, CCDC86, CDC40, CELF1, CHTOP, CMSS1, CNOT11, COLGALT1, CPEB4, CPSF1, CPSF2, CPSF3, CPSF4, CSDE1, CSTF1, CSTF3, CTCF, CYB5R3, CYP27A1, DAP3, DBNL, DDX1, DDX17, DDX18, DDX21, DDX27, DDX28, DDX47, DDX5, DDX50, DDX55, DDX56, DDX6, DHTKD1, DHX15, DHX30, DHX36, DHX9, DIMT1, DKC1, DNAJC19, DPY30, DRG1, DUSP11, EBNA1BP2, EDEM3, EIF2S2, EIF4A3, EIF4E, EIF4G1, ELAVL1, EPB41L5, ERAL1, ERN1, ERO1A, EXOC6, FAM120A, FASTKD2, FBL, FBLL1, FHIP1A, FMR1, FTSJ3, FUBP1, FUBP3, FXR2, G3BP2, GADD45GIP1, GAR1, GNL2, GNL3, GNL3L, GOLM1, GPATCH4, GRSF1, GRWD1, GSPT1, GSPT2, GTPBP1, H1-10, HADHA, HADHB, HDLBP, HEXIM1, HNRNPA0, HNRNPA2B1, HNRNPA3, HNRNPAB, HNRNPD, HNRNPDL, HNRNPF, HNRNPH1, HNRNPH2, HNRNPK, HNRNPL, HNRNPLL, HNRNPM, HNRNPR, HNRNPU, HOOK1, HP1BP3, HSPA14, ICE1, IFRD1, IGF2BP1, IGF2BP2, IGF2BP3, ILF2, ILF3, IMP3, IREB2, IRF2BP1, KCTD5, KHDRBS1, KHSRP, KLHDC4, KPNA2, KRI1, KRR1, KYAT1, LARP1, LARP4, LARP4B, LARP7, LAS1L, LIN28B, LLPH, LMAN2, LRPPRC, LSM1, LSM12, LSM5, LSM7, LTV1, LYAR, MAD1L1, MAGEB2, MAGOHB, MAN2B1, MAP4, MATR3, MCRIP1, MCRIP2, METTL15, MFN1, MGME1, MICU2, MKRN2, MOV10, MRPL1, MRPL10, MRPL11, MRPL13, MRPL14, MRPL15, MRPL17, MRPL18, MRPL19, MRPL2, MRPL20, MRPL21, MRPL22, MRPL23, MRPL24, MRPL27, MRPL3, MRPL30, MRPL32, MRPL33, MRPL35, MRPL37, MRPL38, MRPL39, MRPL4, MRPL40, MRPL41, MRPL42, MRPL43, MRPL44, MRPL45, MRPL46, MRPL47, MRPL48, MRPL49, MRPL50, MRPL51, MRPL52, MRPL53, MRPL54, MRPL55, MRPL57, MRPL58, MRPL9, MRPS10, MRPS11, MRPS14, MRPS15, MRPS16, MRPS18A, MRPS18B, MRPS18C, MRPS2, MRPS21, MRPS22, MRPS23, MRPS24, MRPS25, MRPS26, MRPS27, MRPS28, MRPS30, MRPS31, MRPS33, MRPS34, MRPS35, MRPS5, MRPS6, MRPS7, MRPS9, MSI1, MSI2, MTA2, MTERF3, MTOR, MTREX, MYBBP1A, NAP1L1, NCBP1, NCBP3, NCOA5, NEMP1, NGRN, NHP2, NIP7, NME4, NOA1, NOL6, NOP10, NOP16, NOP2, NOP56, NOP58, NPM1, NSUN5, NUCLEOLIN, NUFIP2, NUP58, NXF1, NXT1, P3H2, PABPC1, PABPC4, PABPN1, PAIP1, PAIP2, PARS2, PATL1, PCBP2, PDCD11, PEG10, PES1, PGAP4, PIP5K1A, PKP2, PLRG1, PNO1, POP1, PPIL1, PPM1G, PPP1CC, PRKRA, PRPF31, PRPF4, PRRC2A, PRRC2C, PTBP1, PTBP3, PTCD3, PTPN9, PUM1, PUM2, PUM3, PURA, PWP1, QKI, RALY, RANBP3, RBM15B, RBM28, RBM34, RBM4, RBM42, RBM45, RBM47, RBM4B, RBM7, RBM8A, RBMS1, RBMS2, RBMX, RBPJ, RBPMS, RCC1L, RCL1, RFC1, RFC2, RFC3, RFC5, RHBDD2, RNF40, RNMT, RPL10A, RPL11, RPL12, RPL13, RPL13A, RPL14, RPL15, RPL18, RPL18A, RPL19, RPL23, RPL23A, RPL24, RPL26, RPL27, RPL27A, RPL28, RPL29, RPL3, RPL30, RPL31, RPL32, RPL34, RPL35, RPL35A, RPL36, RPL37A, RPL4, RPL5, RPL6, RPL7, RPL7A, RPL7L1, RPL8, RPLP1, RPLP2, RPS10, RPS11, RPS12, RPS13, RPS14, RPS15, RPS15A, RPS16, RPS17, RPS2, RPS20, RPS23, RPS24, RPS25, RPS27, RPS27L, RPS28, RPS3, RPS3A, RPS4X, RPS6, RPS8, RPS9, RPUSD3, RPUSD4, RRP1, RRP12, RRP7A, RRP8, RRS1, RSL1D1, RTCA, RTCB, RTRAF, RYR2, SAFB, SAFB2, SARS2, SART3, SCP2, SERBP1, SETX, SF1, SF3B1, SF3B4, SF3B5, SF3B6, SIRAL1, SLC25A10, SLTM, SMAD2, SMS, SNRPA1, SNRPB2, SNU13, SNW1, SPATS2, SPATS2L, SRP14, SRP9, SRPK2, SRRT, SRSF1, SRSF10, SRSF3, SRSF5, SRSF6, SRSF9, SSB, STAMBPL1, STAU1, STAU2, STRAP, STRBP, SUGP2, SULT2A1, SUPV3L1, SURF4, SYMPK, SYNCRIP, TADA3, TBL2, TCAF1, TFAM, TFB1M, THOC2, THOC5, THOC6, TMA16, TOR1B, TRA2A, TRA2B, TRIM28, TRIM71, TRUB2, TSLIG3A, TSLIG3B, TXLNA, UBR5, UBXN6, UPF1, UPF2, USP10, USP48, VEZF1, VPS13A, VPS13B, VPS33A, VTN, WASF2, WDR33, WTAP, XRCC5, XRCC6, XRN2, XTBD1, XYLB, YBX1, YBX3, YLPM1, YTHDC2, YTHDF1, YTHDF2, YTHDF3, ZC3H11A, ZC3H15, ZC3HAV1, ZCCHC3, ZCRB1, ZFR, ZNF22, ZNF326, ZNF346, ZNF638
Column: elife-94347-supp1.xlsx-Table_S1-Gene_names

Paper: PMC11578589
